Paper: PMC12405064
Source: Rummagene, which extracts columns of genes from supplementary tables. Genes are given as human symbols even where the study used another organism, and not in the table's order.

Column: CGE-108-457-s001.xlsx-Supp_Table_1-Unnamed_3
Genes (178): ABHD12, ADAMTS10, ADAMTS17, ADD3, AGK, AGPS, AKR1E2, ALDH18A1, ANAPC1, AQP5, ATAD3A, B3GLCT, BCOR, BFSP1, BFSP2, C10orf71, CDK9, CHMP4B, COG4, COL11A1, COL18A1, COL2A1, COL4A1, COL4A2, COL9A1, COPB1, CRPPA, CRYAA, CRYAB, CRYBA1, CRYBA2, CRYBA4, CRYBB1, CRYBB2, CRYBB3, CRYGA, CRYGB, CRYGC, CRYGD, CRYGS, CTDP1, CYP21A2, CYP27A1, CYP51A1, DHCR7, DNA2, DNMBP, DPAGT1, DYRK1A, EED, EIF2B2, EPG5, EPHA2, ERCC2, ERCC3, ERCC6, ERCC8, ESCO2, EYA1, FAR1, FBN1, FKRP, FKTN, FOSL2, FOXE3, FTL, FYCO1, GALK1, GALM, GALT, GCNT2, GEMIN4, GFER, GJA3, GJA8, GLS, GNPAT, GTF2H5, HMX1, HPS1, HPS4, HPS6, HSF4, HTRA2, HYCC1, IARS2, IKBKG, INPP5K, INTS1, IPO13, ITPA, JAM3, LARGE1, LCAT, LEMD2, LIM2, LMX1B, LONP1, LSS, MAF, MAN2B1, MED27, MIP, MSMO1, MYH9, NACC1, NCOA6, NDP, NF2, NHS, NUP188, OAT, OCRL, OPA3, P3H2, PANK4, PAX6, PEX1, PEX10, PEX11B, PEX12, PEX13, PEX14, PEX16, PEX19, PEX2, PEX26, PEX3, PEX5, PEX6, PEX7, PGRMC1, PIK3C2A, PIK3R1, PIKFYVE, PISD, PITX3, PLOD3, POLG, POMT1, POMT2, PRX, PSMC3, PXDN, RAB18, RAB3GAP1, RAB3GAP2, RIC1, RNLS, RRAGA, SC5D, SHH, SIL1, SIPA1L3, SLC16A12, SLC2A1, SLC33A1, SLC40A1, SLC7A8, SMG8, SRD5A3, SREBF1, TDRD7, TFAP2A, TKFC, TMEM114, TMEM70, TRPM3, TSR1, UNC45B, VIM, VPS4A, VSX2, WDR87, WFS1, WRN, XYLT2, ZNF526

Column: CGE-108-457-s001.xlsx-Supp_Table_2-Unnamed_1
Genes (35): ADAMTS10, ADD3, ALDH18A1, AUP1, C10orf71, COL11A1, COL2A1, COL9A1, COPB1, CRYBB2, CRYGC, FCSK, FKRP, FOSL2, GJA3, GJA8, GLS, HPS6, HYCC1, INTS1, MIP, MSMO1, MYH9, NHS, NUP188, PAX6, PEX5, PIKFYVE, SIL1, SLC2A1, SLC7A8, TDRD7, TKFC, TRPM3, WDR87
